Paper: PMC2760790
Source: Rummagene, which extracts columns of genes from supplementary tables. Genes are given as human symbols even where the study used another organism, and not in the table's order.

Column: gkp507.nxml--Gene
Caption: that 41 are novel. Interestingly, all the 20 Jurkat-specific nonsense SNVs are single-allele changes (**Table 3**)  Jurkat-specific nonsense mutationsDDX17PPP4CCCDC88CRHOHC17orf70C19orf25LIME1MORG1AHSA1ILF2NAPRT1RGS19SH3GLB2GCN1L1FASNNECAP1TAF6HEXIM1SERINC5AQP3
Genes (20): RHOH SH3GLB2 GCN1 CCDC88C NECAP1 AHSA1 SERINC5 WDR83 NAPRT ILF2 RGS19 HEXIM1 LIME1 PPP4C DDX17 TAF6 FAAP100 C19orf25 AQP3 FASN
